Paper: PMC3409588 (part 2 of 2)
Source: Rummagene, which extracts columns of genes from supplementary tables. Genes are given as human symbols even where the study used another organism, and not in the table's order.

Column: NIHMS270222-supplement-4.pdf-18-Unnamed_6
Caption: lentiviral vector co-expressing an ISG and the red fluorescent protein, TagRFP (Fig. 1a and **Supplementary Fig. 1**)
Genes (50): CCDC92 NRN1 DUSP5 TMEM51 PTMA IL15 DDX3X HLA-F GEM APOBEC3A CRP SECTM1 OPTN FAM241A RTP4 AMPH SPTLC2 MASTL NEURL3 CCL4 GBP4 GCA PRKD2 HLA-C SLC15A3 CCL5 ADAMDEC1 JADE2 CD69 RIPK2 GALNT2 SLFN5 CPT1A CD274 CRY1 RETREG1 PLAAT4 SUN2 TNFAIP6 CXCL9 CD9 TAP1 PNPT1 FBXO6 RNASE4 IFIT2 IFI27 NPAS2 RNF19B COMMD3

Column: NIHMS270222-supplement-4.pdf-19-Unnamed_0
Caption: lentiviral vector co-expressing an ISG and the red fluorescent protein, TagRFP (Fig. 1a and **Supplementary Fig. 1**)
Genes (49): ANKRD22 CFB TMEM140 GAK ATP10D AQP9 KIAA0040 EPSTI1 HERC6 GJA4 RGS1 PSMB8 APOL6 ACSL1 WHAMM TAGAP THBD GBP5 MT1X SCO2 HEG1 ARHGEF3 YBX3 CLEC4D MX1 PMM2 MYOF BMAL1 SAMHD1 GBP1 PLEKHA4 MVB12B ULK4 DTX3L COXFA4L3 TDRD7 HESX1 CTCFL ABTB2 IL6ST AIM2 SOCS1 VEGFC ST3GAL4 CD74 JAK2 IFI16 HES4 TRAFD1

Column: NIHMS270222-supplement-4.pdf-19-Unnamed_2
Caption: lentiviral vector co-expressing an ISG and the red fluorescent protein, TagRFP (Fig. 1a and **Supplementary Fig. 1**)
Genes (49): CSRNP1 MCOLN2 CREB3L3 FNDC3B CHMP5 RNF24 CCR1 RBCK1 TMEM268 MX1 EPAS1 LEPR CD163 LMO2 SLC16A1 PHF11 SAMD4A CGAS MAP3K5 MAFF AHNAK2 TRIM25 LGALS9 WARS1 SERPINE1 USP18 DHX58 MS4A4A TCF7L2 GLRX DDX60 RNF114 VMP1 ODC1 GPATCH11 PLSCR1 MAFB GBP3 RSAD2 EXT1 OGFR TRIM34 CMTR1 SP110 PSMB9 ENPP1 IL1R1 CD80 UNC93B1

Column: NIHMS270222-supplement-4.pdf-19-Unnamed_4
Caption: lentiviral vector co-expressing an ISG and the red fluorescent protein, TagRFP (Fig. 1a and **Supplementary Fig. 1**)
Genes (51): TRIM38 ABLIM3 MICB IFI35 MARCKS ANKFY1 TRIM5 CD38 BUB1 ATF3 IGFBP2 IMPA2 GLIPR2 CX3CL1 SPATS2L PNRC1 IFITM1 ISG20 ADAR STEAP4 TBX3 PDGFRL TENT5A GMPR TLR3 SPSB1 TLR7 IL15RA LY6E RPL22 PML XAF1 BCL3 PIM3 FKBP5 RAB27A NCOA3 HLA-G FFAR2 B4GALT5 IFIT3 MX2 TFEC ELF1 IFI44 P2RY6 APOL1 IFIT1 TNFAIP3 PARP12 CDKN1A

Column: NIHMS270222-supplement-4.pdf-20-Unnamed_0
Caption: lentiviral vector co-expressing an ISG and the red fluorescent protein, TagRFP (Fig. 1a and **Supplementary Fig. 1**)
Genes (51): TMEM51 SQLE CD74 SAMD4A IFITM2 IDO1 IRF7 GCH1 ALDH1A1 NAPA MX2 LGALS9 IRF1 MICB TRIM5 CASP7 CD274 MCOLN2 NFIL3 SSBP3 IFITM3 PLIN2 GEM PMM2 AQP9 WHAMM BCL3 CD69 CLEC4E SECTM1 SOCS2 GAK SUN2 TYMP TNFRSF10A TRIM14 TREX1 NUP50 CD9 RAB27A MVB12B ATF3 AKT3 RGS1 SCARB2 CREB3L3 HK2 STARD5 IFI44 SNN IRF2

Column: NIHMS270222-supplement-4.pdf-20-Unnamed_2
Caption: lentiviral vector co-expressing an ISG and the red fluorescent protein, TagRFP (Fig. 1a and **Supplementary Fig. 1**)
Genes (48): CXCL9 GTPBP1 TNFSF13B BATF2 PI4K2B PNRC1 STEAP4 JUNB RASSF4 GMPR SLC1A1 SERPING1 MT1H IFIT3 DHX58 HESX1 PMAIP1 TMEM268 PRAME UPP2 IFI27 BTN3A3 NAMPT NRN1 IFIT5 GPATCH11 CDKN1A HES4 MAFF SLC15A3 RNF114 UNC93B1 GTPBP2 GK COXFA4L3 MTHFD2L IFIT2 CCND3 DEFB1 HSH2D EIF3L BMAL1 VEGFC BCL2L14 RPL22 THBD C4orf33 GZMB

Column: NIHMS270222-supplement-4.pdf-20-Unnamed_4
Caption: lentiviral vector co-expressing an ISG and the red fluorescent protein, TagRFP (Fig. 1a and **Supplementary Fig. 1**)
Genes (49): SMAD3 RNF213 EPSTI1 BLVRA MT1F USP18 CYTH1 SERPINB9 NMI SPSB1 PXK STAT1 MKX PLSCR1 IGFBP2 UBE2L6 PTMA TAP2 FBXO6 CDK17 PML ALYREF GBP4 NOD2 HLA-F IFI35 TAP1 IFNGR1 TMEM255A GCA VMP1 MT1M LRG1 OASL PFKFB3 ISG20 PDK1 ADM MCL1 COMMD3 CEBPD MT1G FNDC4 PSMB8 RNF19B RASGEF1B GBP2 PNPT1 TRIM21

Column: NIHMS270222-supplement-4.pdf-20-Unnamed_6
Caption: lentiviral vector co-expressing an ISG and the red fluorescent protein, TagRFP (Fig. 1a and **Supplementary Fig. 1**)
Genes (50): IFI30 LMO2 ANKRD22 TFEC PPM1K NT5C3A NCF1 AIM2 IFIT1 CCL4 HEG1 RTCB ULK4 EXT1 TNFAIP6 IFNLR1 TBX3 DEPP1 IMPA2 HELZ2 MS4A4A XAF1 PLEKHA4 MAB21L2 IRF9 KIAA0040 CRY1 GJA4 AMPH TAGAP ARHGEF3 P2RY6 MX1 SERPINE1 STAT3 TNFAIP3 APOL2 GBP1 TIMP1 SLC16A1 CCDC92 CCL5 TRIM38 LIPA DYNLT1 STAT2 ABTB2 CFB CLEC4D RBCK1

Column: NIHMS270222-supplement-4.pdf-21-Unnamed_0
Caption: lentiviral vector co-expressing an ISG and the red fluorescent protein, TagRFP (Fig. 1a and **Supplementary Fig. 1**)
Genes (51): MYD88 MARCKS CD80 IL17RB PHF11 CRP DUSP5 PLAAT4 PDGFRL CD38 FCGR1A FAM241A HLA-C PIM3 IL15 OGFR DDIT4 ZNF385B PUS1 SIRPA MT1X RTP4 HLA-G BAG1 ENPP1 CHMP5 CGAS ABLIM3 CLEC2B CSRNP1 STAP1 GLIPR2 RNF24 TNFSF10 NEURL3 LGMN CCNA1 CTCFL IL1RN MAX ERLIN1 LGALS3 CX3CL1 FKBP5 PRKD2 MCUB ADAMDEC1 GBP5 HPSE SLC25A28 IFI6

Column: NIHMS270222-supplement-4.pdf-21-Unnamed_2
Caption: lentiviral vector co-expressing an ISG and the red fluorescent protein, TagRFP (Fig. 1a and **Supplementary Fig. 1**)
Genes (51): SLC25A30 LAP3 JADE2 TRAFD1 LY6E GBP3 B4GALT5 NPAS2 SP110 SAMHD1 BST2 OAS2 RNASE4 MAP3K5 GPX2 ISG15 ANKFY1 HLA-E PADI2 OAS1 NDC80 OPTN CMTR1 PARP12 ANGPTL1 CYP1B1 RSAD2 EHD4 ETV7 RIPK2 ARG2 FZD5 S100A8 TRIM34 APOL1 LAMP3 CPT1A PSMB9 G6PC1 IL15RA TXNIP FUT4 ZBP1 C1S PPM1K DTX3L SAA1 RETREG1 TENT5A SOCS1 HERC6

Column: NIHMS270222-supplement-4.pdf-21-Unnamed_4
Caption: lentiviral vector co-expressing an ISG and the red fluorescent protein, TagRFP (Fig. 1a and **Supplementary Fig. 1**)
Genes (25): SPATS2L WARS1 MSR1 ETV6 PABPC4 TLR3 IFI16 MAFB IL6ST ADAR AHNAK2 CCR1 ELF1 TMEM140 TRIM25 GALNT2 YBX3 EPAS1 IL1R1 LEPR DDX3X SLFN5 MASTL ATP10D CD163

Column: NIHMS270222-supplement-4.pdf-22-Unnamed_0
Caption: lentiviral vector co-expressing an ISG and the red fluorescent protein, TagRFP (Fig. 1a and **Supplementary Fig. 1**)
Genes (48): CXCL11 SCARB2 ANXA2R AMPH SLC15A3 STARD5 ETV7 UNC93B1 P2RY6 SAA1 PLSCR1 PLAAT4 PMAIP1 COXFA4L3 IRF1 NDC80 TAP1 APOL1 RIGI IFIH1 IFI16 NAMPT MAP3K14 TNFRSF10A MAFB ABTB2 IFIT1 TNFSF13B JADE2 EHD4 BLVRA CGAS HPSE IFIT3 CLEC4E RNF213 CD9 VMP1 BCL3 OASL SAMD4A IRF7 CCL8 IFITM3 LGALS3 GJA4 MCL1 BCL2L14

Column: NIHMS270222-supplement-4.pdf-22-Unnamed_2
Caption: lentiviral vector co-expressing an ISG and the red fluorescent protein, TagRFP (Fig. 1a and **Supplementary Fig. 1**)
Genes (51): CCL4 CHMP5 HLA-G IFNGR1 LGALS9 EPSTI1 CD274 CYTH1 SSBP3 GPX2 TDRD7 RSAD2 AIM2 TRIM14 LRG1 GPATCH11 EPAS1 CTCFL RNASE4 TRAFD1 FBXO6 ATF3 CRP MYD88 NUP50 CPT1A THBD USP18 DTX3L IFI44 EXT1 GALNT2 IFI27 CMTR1 SLFN5 SOCS2 ALYREF PSMB9 IMPA2 TNFAIP6 SLC25A28 LAMP3 PDGFRL MSR1 NAPA GEM TFEC SIRPA RTP4 IFITM2 PML

Column: NIHMS270222-supplement-4.pdf-22-Unnamed_4
Caption: lentiviral vector co-expressing an ISG and the red fluorescent protein, TagRFP (Fig. 1a and **Supplementary Fig. 1**)
Genes (51): FUT4 DEFB1 PSMB8 JUNB ISG20 AQP9 RNF24 MCUB HK2 SERPING1 MT1X DCP1A YBX3 MCOLN2 IL17RB CCL5 GBP1 BUB1 MKX PNRC1 UPP2 DYNLT1 ARG2 CDK17 OGFR MICB BATF2 B2M HELZ2 DHX58 ALDH1A1 GBP4 TNFAIP3 PHF11 NFIL3 RPL22 DDX3X CCL19 TLR3 STEAP4 TMEM255A PUS1 SECTM1 TBX3 TNFSF10 ELF1 XAF1 MVB12B ARHGEF3 IFI44L NRN1

Column: NIHMS270222-supplement-4.pdf-22-Unnamed_6
Caption: lentiviral vector co-expressing an ISG and the red fluorescent protein, TagRFP (Fig. 1a and **Supplementary Fig. 1**)
Genes (49): LIPA ZBP1 GTPBP1 DEPP1 TMEM51 IFI35 TRIM25 TRIM38 MTHFD2L COMMD3 FCGR1A CLEC2B MARCKS ACSL1 SPTLC2 BTN3A3 TCF7L2 NOD2 HSH2D CES1 TREX1 BMAL1 IFIT2 GZMB MX1 ANKRD22 PFKFB3 TRIM5 MX2 PTMA WARS1 CXCL9 FFAR2 SERPINE1 PI4K2B IFIT5 STAT2 PNPT1 GBP3 GCA APOL2 PLIN2 GBP5 OPTN ANGPTL1 C4orf33 CXCL10 MS4A4A IFI6

Column: NIHMS270222-supplement-4.pdf-23-Unnamed_0
Caption: lentiviral vector co-expressing an ISG and the red fluorescent protein, TagRFP (Fig. 1a and **Supplementary Fig. 1**)
Genes (49): PLEKHA4 FZD5 SUN2 HERC6 IL6ST HES4 RGS1 GLRX ETV6 CD38 IRF2 IFI6 SERPINB9 SOCS1 HEG1 FAM241A TAP2 APOL6 CFB OAS2 UBE2L6 CX3CL1 ATP10D MAB21L2 IFITM1 GCH1 PADI2 CRY1 SLC25A30 RBM25 CLEC4D IL1R1 SNN RAB27A PARP12 RETREG1 STAP1 SPATS2L VEGFC SPSB1 JAK2 ADAMDEC1 CCDC92 NMI NEURL3 CASP7 GTPBP2 CYP1B1 EIF3L

Column: NIHMS270222-supplement-4.pdf-23-Unnamed_2
Caption: lentiviral vector co-expressing an ISG and the red fluorescent protein, TagRFP (Fig. 1a and **Supplementary Fig. 1**)
Genes (49): IFNLR1 NOS2 FKBP5 SLC16A1 VAMP5 IGFBP2 SP110 TRIM21 LGMN HLA-C C1S ST3GAL4 KIAA0040 MX1 FNDC4 ULK4 CSRNP1 TMEM268 ADAR ENPP1 GMPR ZC3HAV1 OAS1 TXNIP PPM1K PMM2 RTCB CCR1 PDK1 PIM3 GK PRKD2 NCF1 TMEM140 CDKN1A LMO2 SLC1A1 PRAME CD163 ABLIM3 CD80 HLA-E ADM CCL2 LY6E RNF19B ISG15 S100A8 G6PC1

Column: NIHMS270222-supplement-4.pdf-23-Unnamed_4
Caption: lentiviral vector co-expressing an ISG and the red fluorescent protein, TagRFP (Fig. 1a and **Supplementary Fig. 1**)
Genes (50): MT1H ANKFY1 DUSP5 GLIPR2 ZNF385B MT1F CREB3L3 MT1G BAG1 SMAD3 WHAMM STAT1 TRIM34 RASSF4 MASTL DDX60 CD74 GBP2 MAFF RIPK2 IFI30 NT5C3A HLA-F AKT3 IRF9 LAP3 MAX IL15RA MYOF NPAS2 TENT5C TENT5A SCO2 IL1RN LEPR NCOA3 RBCK1 CCNA1 IL15 CEBPD HESX1 AHNAK2 BST2 B4GALT5 CCND3 RNF114 CD69 DDIT4 TLK2 GAK

Column: NIHMS270222-supplement-4.pdf-23-Unnamed_6
Caption: lentiviral vector co-expressing an ISG and the red fluorescent protein, TagRFP (Fig. 1a and **Supplementary Fig. 1**)
Genes (15): FNDC3B FLT1 TYMP TAGAP ODC1 TIMP1 ERLIN1 MT1M CDK18 APOBEC3A MAP3K5 PXK SAMHD1 PPM1K IDO1

Column: NIHMS270222-supplement-4.pdf-24-Unnamed_0
Caption: lentiviral vector co-expressing an ISG and the red fluorescent protein, TagRFP (Fig. 1a and **Supplementary Fig. 1**)
Genes (50): AQP9 CCL5 UNC93B1 SCARB2 IRF1 JADE2 RIGI PDGFRL DHX58 AIM2 AMPH NRN1 HLA-G IFIT2 VAMP5 IMPA2 PLAAT4 LGALS9 CLEC4E THBD NAMPT IFIT1 GLRX EPSTI1 EPAS1 SECTM1 CCL4 TLR3 CGAS IFI27 CX3CL1 HPSE P2RY6 APOL1 IFI16 MCL1 IRF7 EHD4 SLC16A1 ENPP1 SAMD4A GJA4 ABTB2 FAM241A SIRPA IL15RA ACSL1 OASL CFB IFIH1

Column: NIHMS270222-supplement-4.pdf-24-Unnamed_2
Caption: lentiviral vector co-expressing an ISG and the red fluorescent protein, TagRFP (Fig. 1a and **Supplementary Fig. 1**)
Genes (49): ALDH1A1 CXCL10 SLFN5 PNRC1 DEFB1 VMP1 FNDC4 CDK17 TMEM51 UPP2 MT1X MAP3K14 TDRD7 TNFAIP6 EXT1 BCL3 SNN CLEC2B IFITM3 IFI44 PTMA ST3GAL4 TBX3 PI4K2B IFI35 NOD2 BAG1 DTX3L ADAMDEC1 IFI30 SLC15A3 USP18 TREX1 TMEM268 ABLIM3 SAA1 VEGFC MSR1 MAFB WHAMM CD274 BLVRA RNASE4 ANKFY1 APOL2 XAF1 STEAP4 RNF213 NCF1

Column: NIHMS270222-supplement-4.pdf-24-Unnamed_4
Caption: lentiviral vector co-expressing an ISG and the red fluorescent protein, TagRFP (Fig. 1a and **Supplementary Fig. 1**)
Genes (51): MAX PML CCL19 OAS1 DEPP1 NAPA CCL8 APOL6 GPATCH11 NUP50 CXCL9 RPL22 FNDC3B IFIT5 BCL2L14 CXCL11 AHNAK2 IFITM1 CTCFL ANGPTL1 GCH1 ODC1 MYD88 TFEC PLSCR1 MT1H CYTH1 FBXO6 SERPINE1 RTCB SLC1A1 MARCKS MVB12B WARS1 ATP10D B2M TRIM34 IFNGR1 STARD5 CD9 NDC80 OGFR BATF2 CD163 CLEC4D NT5C3A SSBP3 OAS2 PUS1 TAP1 IGFBP2

Column: NIHMS270222-supplement-4.pdf-24-Unnamed_6
Caption: lentiviral vector co-expressing an ISG and the red fluorescent protein, TagRFP (Fig. 1a and **Supplementary Fig. 1**)
Genes (51): CRP MCOLN2 PHF11 DDX3X SERPING1 PARP12 CCDC92 GK SUN2 CMTR1 GPX2 CASP7 IL17RB TRIM5 HK2 PMAIP1 NOS2 NPAS2 PSMB9 TRAFD1 TRIM14 RGS1 TRIM38 LIPA TNFSF13B BST2 MICB RNF114 ALYREF MTHFD2L TCF7L2 GBP5 YBX3 PSMB8 UBE2L6 TMEM255A ANKRD22 HSH2D GTPBP2 RSAD2 CHMP5 COXFA4L3 CES1 EIF3L CCL2 ANXA2R TNFAIP3 HLA-F HES4 PLEKHA4 TAP2

Column: NIHMS270222-supplement-4.pdf-25-Unnamed_0
Caption: lentiviral vector co-expressing an ISG and the red fluorescent protein, TagRFP (Fig. 1a and **Supplementary Fig. 1**)
Genes (47): LAP3 MAB21L2 CPT1A TNFSF10 AKT3 CCND3 PNPT1 RBCK1 B4GALT5 PMM2 CEBPD HELZ2 ZC3HAV1 DYNLT1 TMEM140 SPSB1 GMPR MKX G6PC1 GBP4 ISG20 MASTL LGALS3 IFI44L MX1 SOCS2 NFIL3 CD80 GEM STAP1 CSRNP1 ARHGEF3 SLC25A28 IFI6 LMO2 IFIT3 FFAR2 MX2 IFITM2 COMMD3 NMI STAT2 PRAME PLIN2 FCGR1A STAT1 RASSF4

Column: NIHMS270222-supplement-4.pdf-25-Unnamed_2
Caption: lentiviral vector co-expressing an ISG and the red fluorescent protein, TagRFP (Fig. 1a and **Supplementary Fig. 1**)
Genes (49): MX1 LRG1 BTN3A3 SPATS2L KIAA0040 LGMN PIM3 CD38 IRF9 MT1M HESX1 OPTN GZMB HERC6 GCA MYOF GAK CD69 IL6ST IRF2 ELF1 S100A8 SP110 PRKD2 PFKFB3 SPTLC2 GBP2 RNF19B HEG1 PADI2 C4orf33 TAGAP ULK4 DDIT4 BMAL1 RBM25 BUB1 RETREG1 CD74 SERPINB9 LY6E RAB27A C1S JUNB CRY1 DUSP5 RNF24 CCR1 LAMP3

Column: NIHMS270222-supplement-4.pdf-25-Unnamed_4
Caption: lentiviral vector co-expressing an ISG and the red fluorescent protein, TagRFP (Fig. 1a and **Supplementary Fig. 1**)
Genes (50): CYP1B1 CREB3L3 TYMP ATF3 GTPBP1 HLA-C RTP4 MT1G TENT5C SLC25A30 DCP1A ETV6 NEURL3 MAP3K5 HLA-E MS4A4A TRIM21 IFNLR1 JAK2 SCO2 IL1R1 MCUB GBP3 TRIM25 PXK PDK1 CDKN1A IL15 MT1F ETV7 ZBP1 GLIPR2 TNFRSF10A RIPK2 ZNF385B MAFF GBP1 FZD5 ADAR CDK18 TXNIP IFI6 ISG15 FUT4 TENT5A GALNT2 FLT1 NCOA3 SAMHD1 ARG2

Column: NIHMS270222-supplement-4.pdf-25-Unnamed_6
Caption: lentiviral vector co-expressing an ISG and the red fluorescent protein, TagRFP (Fig. 1a and **Supplementary Fig. 1**)
Genes (14): TLK2 LEPR APOBEC3A PPM1K TIMP1 CCNA1 SMAD3 IL1RN SOCS1 FKBP5 DDX60 IDO1 ADM ERLIN1

Column: NIHMS270222-supplement-4.pdf-26-Unnamed_0
Caption: lentiviral vector co-expressing an ISG and the red fluorescent protein, TagRFP (Fig. 1a and **Supplementary Fig. 1**)
Genes (49): IRF2 PUS1 CES1 IFITM1 ANXA2R DEFB1 IFITM3 TMEM268 P2RY6 BST2 IFIT1 JUNB SERPINE1 MICB IFIH1 TAP1 CD9 ZBP1 UNC93B1 TMEM255A NAMPT BCL2L14 SECTM1 PLSCR1 TRIM14 NRN1 TNFRSF10A ATF3 RIGI SLC15A3 CGAS MYD88 BCL3 IFI27 ISG20 EPSTI1 IRF7 EHD4 SLC25A28 MAP3K14 SAMD4A CDKN1A STARD5 IFITM2 IRF1 GJA4 RETREG1 ARHGEF3 MCOLN2

Column: NIHMS270222-supplement-4.pdf-26-Unnamed_2
Caption: lentiviral vector co-expressing an ISG and the red fluorescent protein, TagRFP (Fig. 1a and **Supplementary Fig. 1**)
Genes (49): HES4 CCL19 CX3CL1 TBX3 STAT2 PLIN2 FNDC4 GCH1 HPSE FBXO6 ALYREF PMAIP1 NCF1 SSBP3 RAB27A B2M OASL RNF19B CCL8 NOD2 CCL4 HLA-G CRP LGALS9 DHX58 STAP1 SPSB1 LGALS3 AKT3 TNFAIP6 COXFA4L3 SCO2 CXCL9 CCDC92 RSAD2 AIM2 CCL2 JADE2 IFI35 ARG2 PSMB9 EPAS1 VAMP5 BLVRA TNFSF10 CD74 SIRPA STEAP4 PI4K2B

Column: NIHMS270222-supplement-4.pdf-26-Unnamed_4
Caption: lentiviral vector co-expressing an ISG and the red fluorescent protein, TagRFP (Fig. 1a and **Supplementary Fig. 1**)
Genes (50): MT1F ABTB2 RNF213 TREX1 TFEC CDK17 CYP1B1 APOL2 LMO2 DDIT4 TAP2 RIPK2 PMM2 SAA1 GBP1 IFI6 CHMP5 BMAL1 BAG1 ALDH1A1 HLA-F GZMB G6PC1 USP18 GLRX GK XAF1 MT1X MT1H CXCL10 MCUB SCARB2 RASSF4 VMP1 IFIT3 DEPP1 GPX2 RPL22 YBX3 PLAAT4 RGS1 FAM241A CCL5 ANKRD22 RNASE4 PSMB8 PDGFRL HSH2D MTHFD2L IFI44L

Column: NIHMS270222-supplement-4.pdf-26-Unnamed_6
Caption: lentiviral vector co-expressing an ISG and the red fluorescent protein, TagRFP (Fig. 1a and **Supplementary Fig. 1**)
Genes (48): FZD5 TRIM38 CXCL11 LGMN MKX SNN IFI6 ACSL1 GPATCH11 FFAR2 TCF7L2 PIM3 NDC80 IL15RA MAFB TRAFD1 SUN2 GMPR IFI44 PML PDK1 TLR3 PNPT1 NAPA ETV7 HEG1 NUP50 TNFSF13B COMMD3 IL1RN IFIT2 BATF2 CEBPD IMPA2 UBE2L6 CLEC4E CASP7 IGFBP2 NEURL3 MAB21L2 EIF3L MSR1 MX1 DDX3X HELZ2 PPM1K SLFN5 DYNLT1

Column: NIHMS270222-supplement-4.pdf-27-Unnamed_0
Caption: lentiviral vector co-expressing an ISG and the red fluorescent protein, TagRFP (Fig. 1a and **Supplementary Fig. 1**)
Genes (49): CYTH1 PLEKHA4 MX1 TRIM34 APOL1 TNFAIP3 OAS2 GBP2 C4orf33 GCA ST3GAL4 ULK4 GBP4 APOL6 MT1G FKBP5 CD69 PNRC1 TRIM5 ADM TMEM140 UPP2 OGFR MCL1 TRIM21 GAK CD38 ELF1 GTPBP2 TRIM25 ENPP1 CPT1A CD80 OAS1 TIMP1 LIPA ATP10D CLEC2B VEGFC TMEM51 CLEC4D MAP3K5 ISG15 MAX NOS2 LAP3 ZC3HAV1 SERPINB9 ABLIM3

Column: NIHMS270222-supplement-4.pdf-27-Unnamed_2
Caption: lentiviral vector co-expressing an ISG and the red fluorescent protein, TagRFP (Fig. 1a and **Supplementary Fig. 1**)
Genes (51): MVB12B IFNLR1 CD274 NMI AMPH ZNF385B CCND3 PPM1K PHF11 APOBEC3A IFI30 IL6ST PADI2 HESX1 GTPBP1 DTX3L IFI16 RNF114 SP110 GLIPR2 CDK18 SOCS1 ADAMDEC1 RNF24 PARP12 S100A8 MAFF STAT1 RBM25 IFNGR1 MS4A4A SOCS2 KIAA0040 HLA-E IL1R1 CCNA1 PFKFB3 APOL3 MT1M GBP5 CMTR1 CTCFL WARS1 CREB3L3 LRG1 MYOF ERLIN1 GEM TDRD7 OPTN IL17RB

Column: NIHMS270222-supplement-4.pdf-27-Unnamed_4
Caption: lentiviral vector co-expressing an ISG and the red fluorescent protein, TagRFP (Fig. 1a and **Supplementary Fig. 1**)
Genes (51): SLC16A1 SPATS2L SAMHD1 BUB1 BTN3A3 RBCK1 NPAS2 WHAMM NCOA3 PRKD2 DUSP5 CCR1 HLA-C CRY1 LEPR CFB AQP9 PTMA GBP3 NT5C3A BLZF1 ZBTB21 ANGPTL1 SLC25A30 B4GALT5 DCP1A IRF9 HERC6 HK2 ANKFY1 PABPC4 RTP4 TXNIP TLR7 CSRNP1 FCGR1A TENT5C EXT1 SERPING1 MASTL FNDC3B AHNAK2 JAK2 SPTLC2 TLK2 CD163 TAGAP MX2 FLT1 IL15 C1S

Column: NIHMS270222-supplement-4.pdf-27-Unnamed_6
Caption: lentiviral vector co-expressing an ISG and the red fluorescent protein, TagRFP (Fig. 1a and **Supplementary Fig. 1**)
Genes (10): IDO1 MARCKS TENT5A LY6E DDX60 OAS3 ADAR ODC1 N4BP1 GALNT2

Column: NIHMS270222-supplement-4.pdf-28-C6orf150
Caption: lentiviral vector co-expressing an ISG and the red fluorescent protein, TagRFP (Fig. 1a and **Supplementary Fig. 1**)
Genes (27): NT5C3A CD74 SSBP3 IFI6 MX2 MAP3K14 IFITM3 DDX60 SLC15A3 RIGI IRF1 IFITM2 IFIH1 DDIT4 TREX1 HPSE MS4A4A IFI44L OASL P2RY6 JADE2 SUN2 SLC25A28 MOV10 IRF7 RTP4 NAMPT
